Source: Rummagene, which extracts columns of genes from supplementary tables. Genes are given as human symbols even where the study used another organism, and not in the table's order.

Genes (9): WNT5A, TGFB2, FZD5, BMP4, ID1, FZD2, SNAI2, BMP5, AFP
Column: mmc2.pdf-6-SOX2_cell_migration

Paper: PMC11368700
